Paper: PMC12173350
Gene lists read by software from the paper's tables and supplementary files (Rummagene). Names were converted to human gene symbols, whatever the organism studied; row order is not kept.

Column: pone.0325893.s001.docx-0-Symbol
Genes (17): CCL3L3, CILP, CCDC152, PPP1R27, C5orf63, ZNF560, NLRP7, POU3F4, NLRP2, HSPA2, GATA5, GATA2, VCAM1, CCL3, S100A6, COX7A1, HES2
